Gene lists read by software from the paper's tables and supplementary files (Rummagene). Names were converted to human gene symbols, whatever the organism studied; row order is not kept.

Genes (12): BATF2, BTAF1, BUD23, FAM120C, FAM13A, HSPG2, LAMA3, MCF2L2, PRKCH, SLC30A3, SUFU, ZBTB5
Column: pnas.202116668.nxml--Gene
Caption: (annealed to a passenger strand) and levels of seven selected host transcripts shown in **Table 1**  Identification of human transcripts highly complementary to CoV2-miR-O7aHSPG2SUFUBATF2ZBTB5SLC30A3LAMA3MCF2L2BTAF1BUD23FAM120CPRKCHFAM13A

Paper: PMC8719879
